Paper: PMC12135404
Gene lists read by software from the paper's tables and supplementary files (Rummagene). Names were converted to human gene symbols, whatever the organism studied; row order is not kept.

Column: 12964_2025_2262_MOESM9_ESM.docx-0-Gene_symbol
Genes (10): CCL2 CCL5 CXCL12 CXCL16 FABP4 IL10 IL4 IL6 MMP9 TXNIP

Column: 12964_2025_2262_MOESM13_ESM.docx-0-Gene_symbol
Genes (26): AMOTL2 CBX4 DNAJB11 DNAJB9 G3BP1 GLUL GPSM2 GPT2 HERPUD1 HSPA5 IARS1 KCNE4 MAGED1 MSTO1 NAT1 NR2F2 PDIA4 SLC1A5 SLC9D1 SPEG TIMM44 TXNIP WARS1 XPOT ZFAND3 ZNF165
